Source: Rummagene, which extracts columns of genes from supplementary tables. Genes are given as human symbols even where the study used another organism, and not in the table's order.

Genes (7): GAPDH MAP1LC3A MEX3A MOV10 PABPC1 PDE5A UPF1
Column: 41392_2024_1787_MOESM1_ESM.docx-0-Name

Paper: PMC10987644
